Gene lists read by software from the paper's tables and supplementary files (Rummagene). Names were converted to human gene symbols, whatever the organism studied; row order is not kept.

Genes (137): ABCA12 ACTG2 ADK AGAP1 ALOX5 ANKRA2 ANKRD1 APBB2 APOBEC3H ARHGEF3 ARL14 ARVCF ASCC3 ATF3 ATG4A B4GALT6 BBS2 BFSP1 BLOC1S2 BTG2 CACNA2D1 CAMK2D CAMK4 CCBE1 CCNG2 CDCA7 CDKN1A CEP76 CERS5 CLDN1 CPE CPEB4 CRIM1 CSMD3 CYRIA DDB2 DHRS2 DHRS7 DUSP11 DYRK3 EDA2R ENC1 ENPP2 EPHA4 EPHB2 EXT1 FAF1 FANCC FAS FBXO32 FBXW7 FOXN3 FST FUCA1 GALNT2 GNG12 GPC6 GPR87 GRAMD1B HSD17B3 IGF2BP2 ITGA2 JAG1 KCMF1 KCNQ3 KCNQ5 KIRREL3 KITLG LAMA1 LAPTM5 LRATD2 MAP3K20 MELK MYL2 NECTIN4 NEGR1 NEXN NF2 NINJ1 NUPR1 ORAI3 PAG1 PCDH7 PCMTD1 PGF PGPEP1 PLAC8 PLEKHA1 PLK3 PLLP PMAIP1 PPP1R3C PPP3CA PRIM2 PTPRM RABGGTA RAD18 RBMS3 RHOBTB3 RNASE7 RNF216 RORA RPS27L RRM2B SCMH1 SCN2A SERPINB5 SERTAD1 SESN1 SLC44A5 SMOC1 SP110 SRSF3 STARD10 STK17A SUSD6 TCF7L2 TENT5A TEP1 TEX9 TGFA TLR3 TM7SF3 TNS3 TP53INP1 TRIAP1 TRIM22 TRIM38 TSKU TSPAN1 UBE4B USP34 UTRN WWC1 XDH XPC ZMAT3
Column: pone.0017574.s007.xls-Sheet1-Unnamed_1
Caption: p53-binding site in close proximity of which 177 (10%) changed at least 1.7 fold (**Table S2**)  (XLS)  Click here for additional data file

Genes (134): ABCA12 ABCA13 ABCA3 ACYP2 ADAMTS5 AKAP6 ALDH1A3 ANKRD1 APOBEC3H ARL5B ARNT2 B4GALT6 BFSP1 BMAL1 BTBD3 BTG4 C3orf52 C7 CALB1 CALM1 CCDC148 CCNK CDH8 CEP76 CEP97 CERS5 CHI3L2 COQ4 CPD CPEB4 CSGALNACT1 CSMD3 CX3CR1 CYTH4 DCAKD DENND2C DERA DYNC1I2 EAF2 ELAPOR1 FADS1 FAM135B FGD3 FOSB FRS3 GCNT3 GNA15 GNE GNPDA2 GRAMD1B GREB1 HAGH HEXB HHAT HSD17B3 IL1RAP ITGA1 ITGA2 KCNQ3 KDM6A KIF13B LAMA1 LAPTM5 LITAF LPXN MBP MCF2L MED18 METTL8 MYPN NACC2 NGF NR1I2 OR10H1 P3H2 PAG1 PARM1 PCNA PKIA PLAU PLB1 PLLP PPFIBP1 PRDX2 PSG4 PSG9 PTPN13 PTRH2 QTGAL RBM47 RBPMS2 RCAN1 RECK RIC3 RMDN2 RNASE7 RORA RPS6KA5 SCIN SCN2A SERPINB5 SLC35E3 SMOC1 SNX7 SORBS1 SPAG1 SPATA31G1 SPG7 SRGN STON2 STYK1 SUGCT SUSD1 SVIL SYT16 TCEA3 TFEC TLR3 TMEM107 TMEM170A TMEM54 TNFAIP8 TNS4 TPCN2 TRAM1 TTC12 VPS36 WDR55 XDH ZBTB43 ZC3H7A ZNF157 ZNF763 ZP3
Column: pone.0017574.s008.xls-Sheet1-Unnamed_1
Caption: upon one of the two treatments, such as target gene cluster 4 and 5 (**Table S3**)  (XLS)  Click here for additional data file

Genes (143): ADD3 ADGRB2 ADORA2B AGTPBP1 AHNAK ALAD ALDH3A1 ALPG ANKRD13C ANKRD37 ARHGAP12 ARRDC4 BCL2L1 BEND7 BRMS1 CCDC69 CCN4 CD109 CDC42EP3 CDK2AP1 CTTNBP2NL CUEDC1 DLC1 DMAC1 DNAJB2 EDN2 EGFL7 EGFLAM EMC2 EPHA2 EPHB4 ERCC1 ETAA1 ETV6 FAHD1 FBXL5 FHL2 GABPA GALM GALNT11 GATC GPC1 GTF2B HDAC11 HMG20A HPS4 HRCT1 HS3ST4 IER5 IGFL2 INTS12 IP6K2 IRF2BP2 ITGB8 KAT2B KCNN4 LIMA1 LRRC1 LRRC27 MECR MFNG MGAT3 MICALL1 MIPEP MMP2 MPLKIP MTIF3 MTMR3 MTURN MYEOV NAPA NARF NFX1 NIPSNAP1 NMT2 NOSIP NXN NXNL2 OPLAH OSBPL3 OSBPL9 PDE4C PDGFC PEX11B PGPEP1 PLAAT1 PLD1 PNKD POPDC2 PTBP3 PTCHD4 PTPRN PUS10 RAB1A RAP2B RB1CC1 RCL1 REEP4 RFX7 RHOC RIPOR2 RMP64 RNF185 SERAC1 SERPINE1 SERTAD2 SHROOM3 SLC12A9 SLC30A1 SLC38A9 SLC6A16 SLC75A1 SNAI2 SNAP47 SOD1 SPATA6 SRRD STK11 TARBP1 TGIF1 TGM1 TGS1 THUMPD2 TMEM183A TMEM67 TRIP6 TRUB2 TSFM TSNARE1 TSPAN12 TTC23 TUT4 UBE2Q2 UFSP2 VDR VPS41 VPS72 VPS8 ZBTB11 ZMIZ2 ZNF219 ZNF33B ZNF503
Column: pone.0017574.s008.xls-Sheet1-Unnamed_3
Caption: upon one of the two treatments, such as target gene cluster 4 and 5 (**Table S3**)  (XLS)  Click here for additional data file

Genes (136): ACBD4 ACTG2 AGAP1 ALOX5 APBB2 ARHGEF3 ATF3 BABAM2 BBS2 BCL2L1 BLOC1S2 BTG2 CALN1 CAMK2D CAMK4 CBR4 CCDC51 CCNG1 CCNG2 CDC25C CDC42BPB CDC42EP3 CDC7 CDCA7 CDH13 CDKN1A CEP68 CERS6 CPE CYRIA DCP1B DDB2 DHRS2 DHRS3 DNAJB2 DSCC1 DUSP11 DYRK3 EDA2R EDN2 ENC1 F2R FAF1 FANCC FAS FBXO22 FBXW7 FUCA1 GADD45A GALNT2 GMNN GOLGB1 GPC6 GPR87 GTF2B HEXIM1 HNRNPDL HRCT1 HSPE1 IGDCC4 IGF2BP2 KITLG LCE5A LRATD2 LSM6 LTBP1 MAD1L1 MAP3K20 MAP4K4 MELK MMP2 MOXD1 NCAPG2 NDC80 NEFL NEGR1 NF2 NINJ1 NKAIN4 NUPR1 PAPOLG PGF PGPEP1 PHLDA3 PIDD1 PLEKHF1 PLK2 PLK3 PLXNB1 PRIM2 PRKCE PRKDC PSAT1 PTPRM PTPRU RAD23B RAP2B RFC3 RIN1 RPL37A RPS27L RRM2B RXRA SBF2 SCMH1 SDK1 SERTAD1 SESN1 SIRPA SLC12A4 SLC25A13 SLC30A1 SLC44A5 SNRPD1 SRSF3 STK17A SUSD6 TAFA5 TENT5A TGFA TLR3 TM7SF3 TMEM68 TNFRSF10B TRAF4 TRIAP1 TRIM22 TRIM32 TRIM38 TRIP6 UBC USP34 UTRN VAMP2 VAV2 ZMIZ1
Column: pone.0017574.s006.xls-Sheet1-Unnamed_1
Caption: of a gene, of which 185 (14%) changed at least 1.7 fold in expression (**Table S1**)  (XLS)  Click here for additional data file

Genes (70): ABCA12 ACY3 ADAMTS17 AEN AKAP6 ALDH3A1 APBB2 ARHGEF3 BCL2L1 BTG4 C7 CCDC51 CDC42BPB CDC42EP3 CDKN1A CERS6 CLDN23 CPM DCP1B DDB2 DLEU7 EDA2R ETAA1 F2R FAF1 FHL2 FOXN3 FST GADD45A GPC6 HPS4 ITGA2 KAT2B KPNA1 LYRM1 LZTS1 MED18 MKLN1 NFX1 NGF NKX2-5 NUP160 OSBPL3 OSR1 PAG1 PAPSS1 PCNA PGPEP1 PLAU PLXNB1 POGZ PRKCE REV3L RFC3 RMDN2 SCHIP1 SDHAF3 SDK2 SPAG1 SYT16 TAB2 TAFA2 TENT5A TFIP11 TGFA TRAPPC9 TRIAP1 VAMP2 ZMAT3 ZNF561
Column: pone.0017574.s009.xls-Eto_p53-pS46-Unnamed_1
Caption: genes which differ at least 1.2 fold in expression between Actinomycin D and Etoposide (**Table S4**)  (XLS)  Click here for additional data file

Paper: PMC3048874
